Paper: PMC8308052
Source: Rummagene, which extracts columns of genes from supplementary tables. Genes are given as human symbols even where the study used another organism, and not in the table's order.

Column: genes-12-01044.nxml--CircRNA_Host_Gene
Caption: the two first principal components. Notably, the top 25 circRNAs identified (Figure 3C and **Table 2**)  Top 25 circRNAs discriminating better among sample groups. For each circRNA, identified by the circRNA host-gene name and the back-splice junction genomic coordinates (BSJ), the average expression in the two sample groups (g1 and g2) are indicated along with the circRNA fold change in base-2 logarithm (Log2FC) and the adjusted p-value (p.adj) of differential expressionSVILAMY2BHIPK3SLC43A1TRAF5ITGA7SNHG12RPPH1MYOCDCircClustZNF208PPP1R13LFER1L4AF165147.1SMTNSLC8A1GRHL1ABTB1FNDC3BKCNN2CD2APRAB23PGM5
Genes (18): HIPK3, AMY2B, TRAF5, FNDC3B, PPP1R13L, ITGA7, SVIL, CD2AP, SLC8A1, ABTB1, GRHL1, ZNF208, PGM5, RAB23, SMTN, KCNN2, SLC43A1, MYOCD
